Source: Rummagene, which extracts columns of genes from supplementary tables. Genes are given as human symbols even where the study used another organism, and not in the table's order.

Genes (6): PCBP2, PFN1, EEF2, CCT7, LONP1, HSPA8
Column: ott-9-2169.nxml--Protein
Caption: 70 kDa protein 8 (HSPA8), PCBP2, LONP1, PFN1 and EEF2, which are listed in **Table 2**  A partial list of novel molecules found to be highly expressed in the endometrial carcinoma tissue proteomeCCT7HSPA8PCBP2LONP1PFN1EEF2

Paper: PMC4835145
